Paper: PMC7701042
Source: Rummagene, which extracts columns of genes from supplementary tables. Genes are given as human symbols even where the study used another organism, and not in the table's order.

Column: fvets-07-558978.nxml--Gene_protein
Caption: observed. In addition, we identified 28 proteins with prognostic value in human bladder cancer (**Table 3**)  Proteins in human bladder cancer associated with overall survival in the cohort of 344 patientsANXA1TAZSRCSRSF1ARID1AGATA3BAK1EGFRMS4A1SCD1ABLGATA6BAP1RICTORAXLSMAD3BRAFDIABLOBECN1PARP1ADARSHC1TGM2ANXA7PEA15PRKCAMAP2K1CAV1
Genes (28): E2F3, PIGR, IL1B, ADGRF1, IL1A, HGF, EGFR, KDR, S100A14, IFI16, TP53, CSF2, RABL6, FOXM1, IFNG, PTGER2, SFN, TNF, AGR2, ZFP36, VEGFA, CCND1, CHST4, E2F2, DNMT1, IL22, MAP2K3, IL6

Column: fvets-07-558978.nxml--Protein
Genes (15): SMAD3, DIABLO, GATA3, SRC, EGFR, MAP2K1, SRSF1, AXL, BAK1, SCD, GATA6, PEA15, RICTOR, ARID1A, ADAR

Column: fvets-07-558978.nxml--Gene
Genes (26): ARID1A, SRSF1, BECN1, ADAR, SCD, DIABLO, GATA3, SHC1, CAV1, PEA15, PARP1, PRKCA, BRAF, BAP1, RICTOR, MAP2K1, ANXA7, MS4A1, AXL, BAK1, ANXA1, SMAD3, EGFR, GATA6, TGM2, SRC
